Paper: PMC12560403
Source: Rummagene, which extracts columns of genes from supplementary tables. Genes are given as human symbols even where the study used another organism, and not in the table's order.

Column: 12967_2025_7238_MOESM2_ESM.docx-11-Name
Genes (66): ABL1 AKT1 ALB ANXA5 AR AURKA BRAF CASP3 CCNA2 CCNE1 CDK1 CDK2 CDK4 CDK6 CHEK1 CTSB CTSS CXCR4 CYP19A1 CYP3A4 EGFR ERBB2 ESR1 ESR2 FGFR1 GSK3B HDAC1 HDAC6 HIF1A HMGCR HSP90AA1 HSPA8 IGF1 IGF1R IL2 KDR LCK MAPK1 MAPK14 MAPK8 MDM2 MET MMP2 MTOR NFE2L2 NFKB1 NOS3 NR3C1 PARP1 PGR PIK3CA PIK3CG PIK3R1 PPARG PRKACA PTPN1 PTPN11 RAF1 RELA REN RHOA SOD2 SRC STAT3 SYK TOP2A
